Gene lists read by software from the paper's tables and supplementary files (Rummagene). Names were converted to human gene symbols, whatever the organism studied; row order is not kept.

Genes (1627): HSPA14, INPP5A, GBP2, CCDC85B, SMS, SNRPD2, GUF1, DUSP3, SLC35D1, CCL8, VDR, UGT2B17, COX4I1, PPP1R3C, RELB, RBX1, SLITRK3, ITPA, NFKB2, JPT1, SLC31A1, EP300, GTF2B, COX5B, GSPT1, USP8, CXCL10, LRRC8D, LSM4, PSMA4, ECD, NELFE, CDH9, BCL6, PKP1, RAD50, ACTR10, FCGR2B, ABCG2, AIM2, PLCXD1, PITPNM1, MAMLD1, PRPF39, FUT1, QPRT, ZFP36L2, NMT2, UCK2, ZNF226, CBR3, RBMS1, ARCN1, KIR2DS1, CNTN5, ARHGAP33, CSF2RB, PID1, PRRG4, PGAP3, TYW1, GABRE, PHTF1, LAMTOR3, ZNF573, PRR5, SH3BP2, BBS4, RASGRP3, COX11, IL3RA, SMURF1, SELL, ZBTB25, ANGPTL4, BCKDK, GIMAP5, IL7R, ITFG1, OAS3, ARID5A, ERBIN, MTNR1A, SLC16A6, KIF26B, UBE2N, FLT3LG, BMAL2, PIK3R4, SDF2L1, CTR9, IFIT2, PDE3B, ANXA6, PRMT2IP, MVD, APH1B, FLOT1, AVPI1, DDX60, A4GNT, REST, TRIM5, GAB2, SNAPC5, CEP162, PPP2R5B, PLEKHM2, PGAP6, RMND5A, BABAM1, NINJ2, CREB3L2, RALGDS, DYNLT1, PICALM, THOC2, UROD, PMF1, EGFR, ITPKB, EZH2, STARD5, ANXA5, FEZ2, COL6A1, LAP3, STIL, ZFP37, MAPK1, RER1, KCNAB2, KPNB1, FAM149B1, INPP1, AFTPH, TMEM185B, STBD1, MSH2, P2RX4, CTDSPL, NIPBL, SHTN1, MOB3B, ID1, GCH1, HERC1, PNO1, ERC2, TRIM22, SCD, GPN3, RBBP8, WRAP53, LMAN1, CFB, PTBP3, ST3GAL5, MYOM1, NDC1, PSME4, LGALS3BP, GNG12, HPSE2, CUTC, UBC, ECT2, LDLRAD4, USP25, ARAP2, DRC4, POMP, ARB2A, LGALS2, SGSM2, PCCA, GPC1, MAOA, AURKAIP1, NFX1, PWWP3A, DPM3, SEL1L, DAB2, EXT2, TAF1C, TAPBPL, CASP4, ZFP36, LDB3, BACH1, KANK2, SRSF9, LIG4, CRTAC1, CCNI, MAP2K6, CKS1B, PREX2, SCAMP1, KLHDC2, GDF2, UTP6, SLC52A2, ALDH5A1, CNNM3, MSRB1, PRPS2, ETV7, ITSN1, MAGEA6, CBLL1, KMT2D, GBE1, MPO, TRIP12, TMA16, TTC38, CSNK1E, MAST3, LYN, SLC25A44, PAQR5, VPS4A, ASCC3, TGM2, WDR12, PSMB9, SLC6A12, GTF2E2, HOXD9, ITGB3, SBF1, MFHAS1, FRMPD4, GTF3C2, PEX16, ADORA2A, FLNA, PRPF3, SLC16A10, FHOD1, IRF1, JADE2, RIMS3, BEAN1, USB1, DGKQ, SLC12A7, ELANE, ZKSCAN4, RAPGEF1, GUCY1A1, USP10, THBS3, GADD45A, SLIT2, RNF24, S100A13, CPM, FAM8A1, STAT6, RPP40, TESC, RIMS2, UPF1, ATF5, ACOT13, YIPF4, PFKP, LUC7L2, TBL2, LY6E, SEPHS1, PTDSS2, ANKRD10, PTH2R, SLC4A7, PACRG, LCP2, FRS3, CLCN1, CEP68, ZNF446, UBE2L3, UBE2Z, PHF11, SWAP70, PCLO, LRRC42, CRADD, MMP19, CDX1, LIMS1, USP46, RPL15, NUP62, TUBB4A, CRLF3, NPIPA1, NHEJ1, CDK2AP2, SOCS1, SCYL3, FBXL5, KCNMA1, SNX27, STOM, CHD4, KLHL22, VPS54, CENPB, UBE4B, RAB5IF, ASB13, CERS6, SLC36A1, SAC3D1, HK1, PKN1, CAPN15, BRCA1, ZNF512B, C1orf216, MMD, FUT4, DESI2, SULF1, GPR37, SLC37A4, TEX12, FEM1C, INSIG2, ERCC3, ANKMY2, SLC25A36, OAZ1, MKNK1, PRKD2, MAP3K11, SMARCD3, TKTL1, RHOB, LPGAT1, GMCL1, ADRA1D, CFAP70, SLC7A8, SYPL1, MRPS28, HLA-DPB1, BCAR3, FBXO5, LMNB1, ADGRF1, LPCAT1, H1-6, TTC13, RHOG, SLC38A6, ZNF672, IFIT3, FKBP9, PPP5C, PLPP3, SPATA2, TNKS2, PSG5, ECPAS, CXCR4, PLK2, DNAJC9, IGFBP7, RCVRN, SNCA, SYNC, FOXO1, GOLGA8A, HIF1A, KCTD5, PSD4, ARF3, ALDH4A1, BLK, CXCL14, PICK1, SCAND1, SESN1, BCAM, APOL6, SLAMF8, OSBPL10, MFAP3, IDO1, NOD2, GLP2R, ALAS1, UNC13B, ABHD5, PDE4B, FKBP4, CHD9, MARK2, TLCD3A, APOBR, IL15, PAFAH1B1, IL1R1, BBC3, PHF10, CSF2RA, KATNB1, VSX1, ALDH9A1, ACTR6, CBX4, BCAP29, ACTR1A, LRIG1, TMEM14B, CEMIP2, CASP7, PDGFC, CTNS, CKMT2, CAPRIN1, RNASE4, GK3, EPN2, MAPT, TMUB2, SMC3, PCMTD2, FAM168A, RAB8B, SLA, PRPF8, CCNL1, PML, MAX, GRIN2C, PPP1R7, ELF4, KIDINS220, PSMA2, CASD1, ROR1, BNC2, HSPA12A, OLIG2, SNRNP25, MELK, PIMREG, CCDC9, MEF2D, KMT5A, KDM2A, C1QA, VPS45, SLCO2B1, SOCS2, NPEPPS, REG1B, SYNRG, TMEM131, TRAF2, VPS72, TLR5, TNPO3, NUDT13, KLHL11, NDUFA2, ENY2, CUL1, SHOC2, ZMAT3, PMAIP1, MBD3, JUNB, DUS4L, USP47, CCNG2, PUS3, CTCF, PARP12, MYDGF, COX15, OLR1, MRPL19, SFPQ, CHST7, PPM1H, PCNX1, PARP2, CD9, RCE1, JAK2, ALPK3, SPRED2, PPARD, C1R, VSIG10, ARPP21, SMCO4, SOX18, DIPK1A, LRPPRC, TLN2, SAXO6, CISH, USP39, APP, WIPI1, SLC12A8, GIMAP4, CLIC1, MEST, CD53, SCYL2, SLC10A2, DHX58, ACP2, CDC5L, RNF114, CNTN6, SSBP3, NKTR, BAIAP2, KRT14, EPAS1, LTBP2, PPM1D, RHOBTB3, MAST2, CDK5, INTS13, RHBDF2, FAN1, SV2C, GTF2H5, CLNS1A, SPRR1B, CCR9, CDK2, IKZF2, CDS1, RIDA, PDHB, STX17, ARHGEF3, CCDC93, RCOR1, MYOF, SSPN, GPNMB, IFITM3, PPA2, CARD9, DDX23, DNAJC13, GBP1, ISG15, HEG1, C5AR1, USP11, ACVR2B, MED27, RNASET2, PSME1, EDN1, BMP2K, FBP1, FBXW2, TENT5A, ALKBH4, EIF5B, AKIRIN1, SGPL1, NRP2, CYBC1, RND1, AGPAT5, RMDN3, METTL22, TKFC, MMP20, MNT, MGST3, THBD, SNAP91, UBE2D4, CD47, GJC2, SLC17A9, COMT, CHD3, CACNA1I, LMAN2, TNFSF12, CYP3A4, RFC4, ELAVL4, RIGI, PSMC3IP, SPSB3, LARGE1, RHOH, HMBS, IER2, MAP3K7, PANK2, UBR2, TULP1, NEUROG2, HRAS, LIMK2, FOXO3, UCHL5, OR2F1, S100A11, MYL6B, PDZRN3, SEZ6L2, CDK16, FASTKD1, ATM, MAP4K2, TRPV4, MCUB, CISD1, TARDBP, POLD1, DRICH1, RAB23, DDT, NOC3L, ARG2, TERF2IP, NDUFB5, TPM4, NBN, SDHA, DIP2C, RB1CC1, CLP1, NDRG3, LAT2, TIA1, TARS1, MDH2, RAB33B, PALLD, SCARF1, ITCH, SECTM1, TGFB3, CCNJ, UNKL, RPS6KA2, IL32, NADK, AGO3, FHIP2B, PPIA, SAP30BP, FGF6, ASXL2, RHOBTB2, SMAP1, HUS1, IFT81, CD302, UBE2L6, FNTA, GOLPH3L, ACVR1B, GABARAPL1, SLC25A42, CDA, MTHFD1, PEX3, SCN1A, HLA-DRB1, DDX21, CYP1A1, SERINC1, FRMPD1, HOMER3, TRAFD1, DESI1, SCGB1D1, GDI2, TPRA1, NOP16, SLC27A2, HS3ST2, GABRG2, BBIP1, SATB1, CADM4, UGDH, CDC42EP4, RECQL5, SPTLC2, MRPS33, UFC1, ATP6V1C1, PDCD1LG2, ATG4B, IL10RA, TGFA, TYMS, DENND1A, GGA1, PARN, RBM4B, APOL3, B3GALNT1, DNASE1L2, RALB, APOBEC3G, MTSS1, NDRG2, VGLL3, ECM2, TMEM109, CD163, GZMK, MRPL57, FBXO21, NECTIN3, CDH6, RTCA, ADRA2C, RPS6, AP1B1, PSME2, LGALS4, CCNB2, ZNF250, MT1HL1, NCAPD3, CXCL11, CYLD, GRK6, NCKIPSD, WDFY3, CALML4, NFS1, SLC25A12, MPDZ, TUBGCP3, FLG, MCM2, RFPL3, GATD3, TPST2, DHRS11, EIPR1, IFI35, TAX1BP3, DNAJA1, PPP2R5D, CIITA, FBXO31, KIF2A, ESD, DOK3, ZMIZ1, OLFML2B, S100A7, PLXNA2, OGG1, OR2H1, ZNF654, NMRK1, SETD4, PGM1, CSTF3, FOLR2, ADSS2, AMPD2, STK11, ZNF451, SCN2B, UROS, BAG6, PASK, OSBPL11, TBC1D30, FAS, MICAL2, ZFP36L1, CD28, FZD5, PDE4D, CRLF2, KIAA0040, CYP2C18, PAK1, LAG3, PHF24, NR4A3, RPAP3, HGSNAT, LTA4H, ILKAP, CDON, SOS1, APOL2, CKLF, SH3GLB2, AURKA, IRS4, VEGFA, ADRA1B, TMEM106C, EMC2, IFFO1, FGF9, SKI, B4GALT4, ASB1, FGL2, TMPO, ASS1, CDC37L1, ECHS1, KEAP1, BRD8, SDC2, SCN3A, BNIP3L, SMARCA1, CBY1, MMP2, HECA, TAX1BP1, MID1IP1, PCBP4, PLEK, ITM2C, CEP131, POLR3E, TOP1, TNFRSF14, ZNF267, WWC2, COQ2, MACROD1, MCM5, PIM1, TRPM2, CNDP2, CAPG, POLR2H, DNAJC24, ABCD2, LPXN, NFU1, IFNA16, CCL2, MTHFD2, AKAP7, RAD23A, RSU1, C2CD3, SRPK2, DNAJC8, GGPS1, GRSF1, MED13L, TUBB3, SPTBN1, IVNS1ABP, FAAP100, KARS1, RING1, SLC26A6, ATP11A, SP110, CD74, CREBBP, CLN8, NHERF1, MX2, RBM41, IL1B, FERMT2, UVRAG, MAT2B, ZNF674, TMEM126B, ANG, AVL9, PLXND1, HMGCL, UTF1, NUP98, AIDA, FUT8, MRPL34, MYO7A, PSTPIP2, EZH1, CBX1, SNTB2, DENND1B, HLTF, VRK2, LRP1, IFIT5, PRPF4, PPP6C, SMG1, UEVLD, UBP1, RAB40AL, CXCL9, DNAJB5, MARF1, TYMP, LGALS8, DTX2, ZNF710, EIF1, PSMB10, SS18L1, POLG, TRIM25, LSM7, ZNF574, POLR3D, TRNAU1AP, HBEGF, EPHA1, USF2, ARHGEF10, TAAR2, PITPNC1, TBC1D13, ARHGAP26, SMCHD1, SSH1, COL9A2, VPS11, CNTF, PFDN5, CRB1, MPPED2, SOCS3, OGFOD3, GINS4, FGL1, LY86, HLA-DRA, IFITM1, WDR45, DNMT1, FKBP3, PMP22, PIGF, DLST, TREM2, ACOT11, CARS1, ANXA2, PWP1, CCDC134, OPN3, ZC3H7A, LPIN2, COQ8A, KCNJ2, PLEKHF1, TNFRSF21, HBS1L, PITPNB, HSPB8, AGER, EMP3, SLC28A2, CASP9, HNRNPR, CAD, RPS5, RGS9, TNFAIP2, TM9SF1, RNF122, LDLR, LY96, BTNL8, SEMA6B, ALOX12, USP7, ATP13A1, SRSF6, IRGQ, REXO2, SLC5A3, CSTPP1, COX7A2, PANX1, PRPF18, PFDN1, TRAPPC11, AASDHPPT, MRS2, KHK, SPTSSA, DYNC2LI1, DERA, MT1H, MSMB, DNAAF2, TAS2R1, VPS51, IFI44L, WARS1, LRRC17, CDIPT, RBCK1, CAPN10, SAV1, RGS16, SLC16A5, PCK1, SLC38A7, PRPF31, SNCB, CCDC102B, CACYBP, GGNBP2, PYCR3, CDK7, C1S, PCM1, LRRC23, ERAP2, BIN2, C1RL, SAR1A, PKD2L2, CACNB4, B4GALT2, SRPRA, ZMYND11, FBXO40, SLAMF7, MOB1A, RBM7, GALNT7, AMOTL2, RAPGEF2, MPI, FRAT1, FAM89B, YWHAZ, LMTK1, CTNNA1, SI, MYOZ1, DYRK3, GPR161, GNLY, ADAR, MSH6, CUTA, VPS50, IFI44, CADM1, ATP13A2, ARL4C, CRKL, SBNO2, VAMP5, RABL3, DNMBP, NSMF, MYCL, GOLGA1, CEP72, PKIG, BCL10, GPR183, HS3ST1, TRAPPC4, NOTCH3, PLSCR1, BTN2A2, PTOV1, PCNT, VIM, ST7L, HLA-F, NT5DC2, IFIH1, PPT1, HTR2B, PDIA3, KIAA0753, PSMA3, TMX1, PTGDR2, RCN1, SLCO1B1, FGFBP1, ANKRD27, SPARC, IFI27, WNK1, CACFD1, GRIP2, TRPM4, VEZF1, RND2, PPP1CC, NCS1, CDKN2AIP, PLEC, SLC25A16, MAD1L1, SEPHS2, WEE1, ZMYM2, NAA16, C5orf15, G3BP2, SIVA1, P2RY6, DGLUCY, SDS, DBF4, RPS6KB2, IL6, PDE6B, RHOT1, GIPC2, CGGBP1, SNX10, UQCR10, HOXD11, SLC19A2, DAG1, SP140, EIF3E, NAA35, CELSR1, NET1, GRAMD4, PPA1, NFATC3, RAB20, MOSPD3, SRBD1, NBEA, ZNF688, TTBK1, MCL1, UBAC1, ATMIN, CETN3, RTN3, TRIB1, PLA2G4A, ARPC1B, ZFHX3, DNASE1L1, NBPF10, DCTN2, TPD52L1, MRC1, MLEC, DDX47, NECTIN2, STK38L, ACTN3, POU3F4, CASP5, TIMM10B, TRIM8, NDUFS6, TULP4, SCPEP1, LRIF1, TACR3, GFUS, CNTNAP1, METTL5, BICDL1, FADD, HMOX1, MCM6, AK2, SERPING1, SPTB, CERS2, RBM34, NACC2, AGO1, PRPF40A, AMBP, FMNL1, RUVBL1, VSIG4, CYP27A1, PDE2A, NUP85, APBB3, DGUOK, S100A9, ABCC5, GNG10, EHBP1L1, TRPC4AP, GASK1B, TNF, IL4R, ANGEL1, PCNX4, SS18L2, TAP2, RFK, ARL3, ZWILCH, HSDL2, ANKRD6, PTPN22, SH2B3, CCDC28A, PLXNB2, STX11, TMEM259, TMSB10, ABHD6, WNT5A, PCDHGA1, RRS1, IFNGR1, MYD88, CEP57, ERH, APOL1, ERLIN1, PAPSS2, SGK1, NDST2, KRT10, MARCHF5, HAMP, SDR39U1, TBC1D16, ASRGL1, MSRA, CST7, S100A3, CES1, CRYBG1, SIPA1L1, SCO2, PCDHA2, RAMP1, CALCOCO2, RBM23, CDH8, PFKL, PRRC1, GADD45B, SATB2, NMI, KCNQ4, MGAT1, AMD1, GCM2, HLA-DQB1, SRI, STK17B, ZNF8, SCRIB, PHACTR1, C1orf54, LHX2, PYGM, CTIF, SF3B3, UNC119B, POLR3C, SHQ1, CD14, PDGFRA, AVPR2, FCGR2A, STAP1, FAAH, LMF2, LLGL2, LY75, ZNF652, DACT1, P2RY14, UBE2E3, NFKBIE, EGFL7, GCC1, ITGB5, SAP30L, PER2, RRP1B, HPRT1, CTNNBL1, RABIF, STAU1, PLA1A, SCLY, DGKA, ADAM15, IRF7, MISP, GCLC, TUBGCP5, PLA2G12A, FPR2, ATIC, FOSL2, ZNF586, XYLT1, RALA, CHMP1B, HERC6, TAL1, ISOC1, JARID2, ESM1, RFTN1, CHAF1B, WIPF2, CIZ1, IL15RA, ARPC2, LAMC1, SHFL, ALLC, FAM162A, GAST, TOLLIP, TRMT61B, SNRNP35, FAM193B, RHOBTB1, SGSM3, ANKS1A, SPCS1, RGS17, ADAMTS3, BDH1, TLE3, TIPARP, EPHB2, PSMB8, PPP4R1, SYNE1, AKT3, NFIL3, PSMC2, PKDREJ, STAT3, STAT1, HDHD5, PGRMC2, CYP1B1, PLCH2, GNB2, HLX, LGALS1, SERINC5, DR1, MCM7, PSAP, SKP1, DCLRE1A, FAM216A, VPS13C, MAP3K6, GRAMD2B, TAF9, IQGAP1, NAXD, CD320, ZNF814, MX1, IKZF5, TSGA10, RGL1, SRC, STRADA, GRIN2D, NCOA3, ICAM1, SMO, NDUFA8, S100B, ISG20, STK38, SSBP2, PLEKHO1, IQCC, ZER1, ATP2B3, AHCY, MAGEC3, ACVRL1, DSC2, LDHB, ARMC9, BAZ1A, CD38, ACAT1, EMX1, ANK2, MRTFB, WDR37, SLC11A1, ERAP1, ELOVL6, RPS6KB1, NAA15, DUSP6, AP3D1, S100A10, PHC2, S1PR4, GALNT1, STAT5B, PTGES3, GSAP, SMARCA2, TFEC, IL1R2, PLAAT4, IGFBP4, ZNF148, CERK, HIC1, RTP4, AKAP12, SPDL1, EXTL2, PODXL, HDAC3, PSMB2, LAGE3, SHB, ZIC3, DNAAF8, TRIAP1, ATG3, SLC37A1, STAB1, ZNF74, VPS9D1, MTMR3, LGR4, NUAK1, HTRA1, MTUS1, MERTK, MAN2B2, SNAPC3, WSB1, MVP, OAT, PELI1, C10orf88, PAGR1, TDRD7, OR1E1, BACE2, RCN2, GSTM3, RNFT2, COCH, MAPK13, ESF1, TKT, CRABP2, ATP6V0E2, FECH, RFNG, FAM168B, BRD4, SP140L, MIEF1, USO1, TLE4, USP15, FARP1, PPP1R3D, RNF19B, PSEN1, GADD45G, GABPB1, PCDHA5, GRHL2, TTC3, THAP11, UBXN4, NIPSNAP1, ROS1, MPP1, RASA1, LARS2, RNF220, TMEM223, PARL, BIRC3, HTRA2, CHMP5, UCN, DTNA, KRT7, TBX21, NSMCE4A, HERC5, BTN3A3, CRY2, MAGEF1, SMTN, ZBED1, FOS, SRP54, RXRA, TNK1, ATP6V0A1, ATP5IF1, VPS41, PDE4A, NKX2-1, HILPDA, SNX15, TIAM1, MARCHF6, LEP, LITAF, GLRX, PCDH8, BCKDHA, KLF4, LXN, MT1X, MED21, GIMAP6, PABPC4, SETD6, ADGRE5, ANKHD1, HLA-E, UBE2A, GNPDA1, SNAI2, PLK3, TWF1, TNFAIP1, REV3L, SLC7A6, SCP2, RWDD2A, TRIM26, MLF1, PPP3CC, TAP1, BTN3A1, GK, GAPDH, GRN, FYCO1, CAMLG, LMNA, COX7A1, DVL3, ASIP, AGPAT4, FGF7, NTN1, MAP4K4, CD40, TMEM164, RBBP6, STXBP1, GNS, RAB27A, PHLPP1, MAP4K1, JADE1, DMBT1, RGS2, HMGA2, RNF170, GALNT12, FAM131B, TNFSF10, TRAK1, KAZALD1, JTB, CLCN3, SFT2D2, PPM1F, GNA13, GFM1, CYTIP, FGF20, CDC40, RWDD2B, SUPT7L, KDM3A, CDKN1A, PTPN13, RPL10A, RFC5, NISCH, RSAD2, ASCL2, SSB, GFOD1, SLC25A28, CDC27, RPA1
Column: 41380_2022_1779_MOESM7_ESM.xlsx-Supp_Table_8-List_of_genes_included_in_Neuroinflammation_pathway
Caption: pathways of interest [12]: (1) glutamate, (2) oxidative stress, (3) interneurons, (4) neuroinflammation and (**5**)  Supplemetary Tables 5-9

Genes (193): BIN1, MYO1D, KLK8, SLC25A12, SIRT2, GSN, ADCYAP1, PRDM8, TNFRSF21, GSX2, ERCC2, JAM3, ERMN, HES5, ASCL1, LPAR1, SCRIB, PTEN, NDRG1, SLC45A3, GNPAT, RARG, UGT8, THY1, ZNF488, EIF2B3, WASF3, CDKN2C, TSPAN2, ITGB1, RNF10, HDAC1, B4GALT6, ID4, CALM1, PLP1, TG, TGFB1, CNTN2, DLG1, SOX8, NKX2-1, CALM3, CMTM8, NCSTN, MARVELD1, PMP2, ID2, NKX2-2, NLGN3, CTNNB1, NTRK2, B4GALT5, CA2, EIF2AK3, BNIP3, SERINC5, CLU, NFASC, NRG1, ABCD2, S100B, CSK, CNP, MYRF, STX4, DAG1, GLI3, NCMAP, PRXL2B, MTOR, CDK5, PRKCZ, DAAM2, BCL2, WDR1, TENM4, OLIG2, NOTCH1, CA13, ANXA2, BOK, LYN, SRD5A1, EIF2B1, GJC3, MAL, MAL2, DICER1, MYOC, SOX6, CNTNAP2, SCN1B, PEBP1, SCN8A, RHEB, EIF2B4, TRPC4, HES1, SCN1A, TYMP, MPZ, CDH2, SOX11, HGF, SPOCK1, ZPR1, CNTNAP1, DRD3, ITPR3, ABCD1, MAG, DUSP10, GNAO1, SOX9, AKR1B1, PAX6, MTMR2, MED12, FA2H, HSP90AA1, KCNA1, MPDZ, SPTBN4, KCNQ3, SHH, KIF13B, ANK2, TUBB4A, EMX1, MOBP, GLUL, VTN, GSTP1, GJC2, PALS1, CALM2, KCNA2, GPR17, EIF2B2, NKX6-2, PMP22, PARD3, KCNQ2, KCNJ10, ASPA, AKT1, KIF14, PLLP, CD9, GPC1, DLX1, PPARG, NKX6-1, RARA, EIF2B5, MBP, TUBA1A, TP73, EXOC4, ANK3, PRMT5, CXCR4, SCN2A, FIG4, ILK, PRKCI, SOD1, SH3TC2, SOX10, TLR2, SRSF1, HDAC10, ERBB2, LGI4, GDI1, MALL, TNFRSF1B, DLX2, AKT2, EPB41L3, HDAC11, RARB, SLC8A3, NF1, OLIG1, KCNJ11, PIKFYVE, ZNF365, PTPRZ1, MARVELD2, HDAC2, LRP2
Column: 41380_2022_1779_MOESM7_ESM.xlsx-Supp_Table_9-List_of_genes_included_in_Myelin_pathway
Caption: pathways of interest [12]: (1) glutamate, (2) oxidative stress, (3) interneurons, (4) neuroinflammation and (**5**)  Supplemetary Tables 5-9

Paper: PMC9763118 (part 2 of 2)
